Paper: PMC13736875
Gene lists read by software from the paper's tables and supplementary files (Rummagene). Names were converted to human gene symbols, whatever the organism studied; row order is not kept.

Column: v1.xml-Table_1-Biomarker
Genes (14): CCR7, LCAT, RPS3, GDF15, BCL2, GPX1, P2RY1, COQ5, TUFM, IL7R, FAM162A, APRT, FOXO1, UBASH3B
